Source: Rummagene, which extracts columns of genes from supplementary tables. Genes are given as human symbols even where the study used another organism, and not in the table's order.

Genes (22): HESX1 HEY1 NOTCH3 JAG2 ETS2 HOXA9 FURIN CEBPA DLL3 HAT1 TCF3 GATA3 NOTCH1 RUNX1 DTX3 CD3G NFKB2 LEF1 HES2 DLL1 PSEN2 PSEN1
Column: oncotarget-05-12126.nxml--Gene
Caption: were differentially expressed in the pooled signature of 32 CYLD defective tumours compared to **1**  Notch target genes are upregulated in CYLD defective tumoursGene expression data from 32 cylindroma tumours and 10 control perilesional skin samples were pooled into tumour and control groups. Differentially expressed genes with a threshold of p < 0.05 were included and the fold changes (FC) are indicate for the respective transcriptsDTX3HEY1JAG2DLL3RUNX1HOXA9TCF3NFKB2CD3GLEF1NOTCH1HAT1PSEN1HESX1FURINPSEN2DLL1CEBPANOTCH3HES2GATA3ETS2

Paper: PMC4322962
